Source: Rummagene, which extracts columns of genes from supplementary tables. Genes are given as human symbols even where the study used another organism, and not in the table's order.

Genes (20): AIM2 CCDC6 CDC42BPB CELF4 CEP85L CXCR2 DDO HLA-C IFI44L KIFAP3 LCE1C LHX6 MOB3A PM20D1 SGMS1 SORCS1 UBAP2L UBE2W VIM ZNF385D
Column: main.nxml--Gene_name; mmc5.docx-0-Unnamed_2
Caption: loci; and the other 23 CpG sites were located within 20 known coding genes (**Table 2**)  Epigenetic susceptibility loci in genes associated with severe COVID-19 with respiratory failureAIM2CCDC6CDC42BPBCELF4CEP85LCXCR2DDOHLA-CIFI44LKIFAP3LCE1CLHX6MOBKL2APM20D1SGMS1SORCS1UBAP2LUBE2WVIMZNF385D

Genes (13): AIM2 CCDC6 CDC42BPB CEP85L HLA-C IFI44L LCE1C MOB3A PM20D1 SGMS1 UBAP2L VIM ZNF385D
Column: mmc4.xls-annot_cpgs-Unnamed_7

Genes (17): CCDC6 CDC42BPB CELF4 CEP85L CXCR2 DDO HLA-C IFI44L KIFAP3 MOB3A PM20D1 SGMS1 SORCS1 UBAP2L UBE2W VIM ZNF385D
Column: mmc2.xlsx-DISCOVERY_G1vsG3-Unnamed_2

Genes (5): AIM2 CEP85L DDO HLA-C UBE2W
Column: mmc2.xlsx-DISCOVERY_G2vsG3-Unnamed_2

Genes (15): AIM2 CCDC6 CDC42BPB CELF4 CEP85L CXCR2 IFI44L KIFAP3 LCE1C SGMS1 SORCS1 UBAP2L UBE2W VIM ZNF385D
Column: mmc2.xlsx-VALIDATION_G1vsG3-Unnamed_2

Genes (11): AIM2 CCDC6 CELF4 CEP85L CXCR2 IFI44L LCE1C PM20D1 SGMS1 UBE2W VIM
Column: mmc2.xlsx-VALIDATION_G2vsG3-Unnamed_2

Genes (19): AIM2 CCDC6 CDC42BPB CELF4 CEP85L CXCR2 DDO HLA-C IFI44L KIFAP3 LCE1C MOB3A PM20D1 SGMS1 SORCS1 UBAP2L UBE2W VIM ZNF385D
Column: mmc2.xlsx-ENTIRE_G1vsG3-Unnamed_2

Genes (11): AIM2 CCDC6 CELF4 CEP85L CXCR2 LCE1C PM20D1 SGMS1 UBAP2L UBE2W VIM
Column: mmc2.xlsx-ENTIRE_G2vsG3-Unnamed_2

Genes (40): ACE2 BSG CCR9 CD209 CLEC4M CLTRN CTSL CXCR6 DPP4 DPP9 FURIN FYCO1 ICAM3 IFIH1 IFIT1 IFNAR1 IFNAR2 IL1RN IL6 IRF3 IRF7 LZTFL1 NRP1 OAS1 OAS2 OAS3 PIKFYVE SERPINE1 SLC6A20 STAT1 STAT3 TBK1 TICAM1 TLR3 TMPRSS2 TPCN2 TRIM55 TYK2 UNC93B1 XCR1
Column: mmc3.docx-0-Gene

Genes (23): AIM2 CCDC6 CDC42BPB CELF4 CEP85L CXCR2 DDO DYRK2 FIGN HLA-C IFI44L KIFAP3 LCE1C LHX6 MOB3A PM20D1 PRR4 SGMS1 SORCS1 UBAP2L UBE2W VIM ZNF385D
Column: mmc6.docx-0-Unnamed_2

Paper: PMC8047083
